Paper: PMC5865118
Source: Rummagene, which extracts columns of genes from supplementary tables. Genes are given as human symbols even where the study used another organism, and not in the table's order.

Column: 41598_2018_Article_23379.nxml--Gene
Caption: the specific antibodies used for these analyses. As seen in Fig. 6 and Table **1**  Summary of expression data from RNA-Seq and quantified immunoblot results shown in Figs 6 and 7. Data for 72 h vehicle control (−) or forskolin treated (+) cells are shown. Increases or decreases in expression are shown here as fractional change. Note in Fig. 5 that changes in RNA levels are expressed as -log2 fold changeUp-RegulatedhCGβFLRGCRIP2TREML2PAMINHADown-RegulatedSERPINF1SAA1C17orf96KRT17MMP19
Genes (10): CRIP2 EPOP FSTL3 INHA KRT17 MMP19 PAM SAA1 SERPINF1 TREML2

Column: 41598_2018_23379_MOESM2_ESM.xlsx-plac-Unnamed_0; 41598_2018_23379_MOESM2_ESM.xlsx-plac-Unnamed_1
Caption: were indeed found to be differentially expressed in these analyses as well (Supplemental Tables **4**)  Supplementary Table 4
Genes (2061): AADACL3 ABCA12 ABCB8 ABCC10 ABCD4 ABCG2 ABHD12 ABHD14B ABHD15 ABHD4 ABHD5 ABL2 ABTB1 ACAD9 ACADVL ACBD3 ACBD4 ACE2 ACOT4 ACP5 ACSF2 ACSL4 ACTA1 ACTB ACTBL2 ACTG1 ACTN1 ACTN4 ACTR1B ACVR2B ACVRL1 ADAM12 ADAM19 ADAM8 ADAM9 ADAMDEC1 ADAMTS1 ADCK2 ADCY6 ADCY7 ADGRE5 ADGRF4 ADGRG1 ADGRG6 ADIPOR2 ADIRF ADM ADPGK ADRB1 ADRM1 ADSS2 AGFG1 AGPAT3 AHNAK AHR AIF1 AIF1L AJUBA AK3 AKAP11 AKAP12 AKAP17A AKAP8 AKIRIN1 AKIRIN2 AKR1B1 AKT1 AKT1S1 AKT2 ALAD ALAS1 ALDH1B1 ALG10B ALG13 ALG2 ALPG ALPP ALYREF AMD1 AMIGO1 AMIGO2 AMT AMZ2 ANGEL1 ANK3 ANKHD1 ANKRD1 ANKRD10 ANKRD13A ANKRD13D ANKRD33 ANKRD50 ANKRD52 ANXA1 AOC1 AP1G1 AP1G2 AP2A1 AP3D1 AP5B1 AP5Z1 APLP2 APMAP APOC1 APOC2 APOE APP APPBP2 ARCN1 ARF1 ARF4 ARFGAP1 ARFGAP3 ARFIP2 ARHGAP23 ARHGAP45 ARHGDIB ARHGEF16 ARHGEF18 ARHGEF2 ARID5A ARID5B ARL1 ARL2 ARL2BP ARL4A ARL4C ARL4D ARL5B ARL8A ARL8B ARMC5 ARPC2 ARPC3 ARPC5L ASAH1 ASB14 ASCL2 ATF3 ATF4 ATG13 ATG2A ATG3 ATG9B ATL3 ATP10D ATP13A2 ATP1A1 ATP1A4 ATP2B4 ATP5MJ ATP6V0C ATP6V0D1 ATP6V0E1 ATP6V0E2 ATP6V1B1 ATP6V1D ATP6V1E1 ATP6V1G1 ATPAF1 ATXN7L3 AURKAIP1 AVPI1 AZIN1 B3GNT3 B3GNT5 B3GNT7 B4GALT3 B4GALT5 B4GAT1 BACE2 BACH1 BAD BAG1 BAG6 BBLN BCAM BCAT1 BCAT2 BCL6 BCL9L BCLAF1 BDKRB2 BET1L BIRC7 BLCAP BLOC1S3 BLVRB BMI1 BMP1 BNIP2 BPGM BRAT1 BRD2 BRD8 BRI3 BSG BTBD1 BTBD2 BTBD3 BTF3 BTG1 BTG2 BTG3 BZW2 C10orf95 C11orf91 C11orf96 C19orf53 C1GALT1C1 C1QA C1QB C1QC C1R C1S C1orf162 C1orf198 C1orf216 C1orf56 C21orf91 C3orf52 C5AR1 C6orf62 C8orf58 CAB39 CACFD1 CACUL1 CACYBP CALCOCO1 CALM1 CALM2 CALU CAMK2G CANT1 CANX CAPG CAPN1 CAPS CARHSP1 CASP4 CASTOR1 CAV1 CAV2 CAVIN1 CBX4 CBX6 CC2D1A CCDC106 CCDC127 CCDC186 CCDC59 CCDC71L CCDC80 CCIN CCK CCL5 CCN1 CCN2 CCNDBP1 CCNL1 CCPG1 CD24 CD274 CD320 CD36 CD46 CD47 CD52 CD68 CD74 CD99L2 CDAN1 CDC25B CDC37 CDC42EP3 CDC42SE1 CDC50A CDH1 CDH23 CDH5 CDK12 CDK2 CDKN1C CDKN2AIP CDKN2B CDKN2D CDPF1 CDYL CEBPB CEBPD CEMIP2 CENPN CEP85 CERS2 CFB CFL1 CFL2 CGB3 CGB5 CGB7 CGB8 CGN CHAC1 CHCHD10 CHD1 CHD3 CHFR CHI3L1 CHI3L2 CHLSN CHP1 CHPT1 CHRNB1 CIC CIMAP1B CISH CITED2 CIZ1 CKB CKS2 CLASRP CLCC1 CLCN7 CLDN1 CLDN19 CLDN23 CLIC3 CLIC5 CLINT1 CLIP1 CLPX CLSTN3 CMAS CMC2 CMTM3 CMTR1 CNBP CNNM2 COASY COBLL1 COL3A1 COL4A1 COLGALT1 COMMD8 COMT COMTD1 COPA COPE COPG1 COPZ1 COQ10B COTL1 COX4I1 COXFA4L3 CPLANE2 CPM CPNE3 CPOX CPT1A CPZ CRAT CREB3L2 CRH CRIP2 CRIPT CRTAP CRYAB CRYBG2 CSE1L CSF2RB CSF3 CSH1 CSH2 CSHL1 CSNK1A1 CSRNP1 CSRP1 CST3 CTBP2 CTDP1 CTDSP2 CTR9 CTSB CTSC CTSD CTSH CTSK CTSS CTSV CTSZ CTTN CUEDC2 CUTA CWC25 CX3CL1 CXCL1 CXCL2 CXCL3 CXCL5 CXCL8 CXCR6 CXXC5 CYBA CYBB CYCS CYGB CYP27A1 DAB2 DACT1 DACT2 DAPK3 DAPP1 DAZAP1 DAZAP2 DCN DCXR DDA1 DDAH2 DDB1 DDI2 DDIT4 DDR1 DDRGK1 DDX17 DDX21 DDX24 DDX28 DDX3X DDX5 DDX6 DEDD2 DEF8 DEMA1 DENND2D DEPP1 DESI1 DESI2 DEXI DGCR2 DGCR6L DHCR7 DHDDS DHRS13 DHRS7 DHX30 DHX32 DIABLO DIAPH1 DICER1 DIO2 DIP2B DLG5 DLL4 DNAJB4 DNAJC4 DNAJC6 DNAJC8 DNASE2 DOT1L DPEP2NB DPH1 DPP4 DPYSL2 DR1 DRAM1 DRAM2 DRC9 DSC3 DSN1 DSP DSTN DTX4 DUSP1 DUSP10 DUSP11 DUSP3 DUSP4 DUSP5 DUSP8 DVL1 DVL2 DYNC1H1 DYNLL1 DYRK1A EAF1 EDEM1 EDF1 EDN1 EEF1B2 EEF1D EEF2 EEIG1 EFEMP1 EFNB1 EFS EGR1 EHBP1L1 EHD1 EHMT2 EIF1 EIF2AK3 EIF2B2 EIF2S3 EIF3B EIF3F EIF3G EIF3I EIF4A1 EIF4A3 EIF4E2 EIF4EBP2 EIF4G2 EIF5 EIF5A EIF6 ELF1 ELF3 ELK1 ELK4 ELL ELL2 ELMO3 ELMOD2 ELOC EML4 EMP2 ENDOD1 ENDOG ENDOU ENTPD7 EP300 EPAS1 EPB41L3 EPHB4 EPOP EPPK1 EPS8L1 ERBB2 ERBB3 ERN1 ERO1A ERP27 ERRFI1 ERVFRD-1 ERVH48-1 ERVMER34-1 ERVV-1 ERVV-2 ERVW-1 ESRRG ESYT1 ETF1 ETFB ETNK1 ETS2 EVA1A EXOSC4 EXTL2 FAABTP FABP3 FADS1 FADS3 FAM107B FAM131A FAM219B FAM53C FAM78A FAM89B FANCE FANCF FAR2 FAU FBLIM1 FBRS FBXL12 FBXL14 FBXL18 FBXO32 FBXO33 FBXO46 FCER1G FCGR3A FCGRT FCSK FDPS FDX2 FERMT2 FEZ2 FGR FHIP2A FHL1 FJX1 FKBP14 FKBP4 FKBP9 FLCN FLNC FLOT1 FLT1 FLYWCH1 FNDC10 FNDC3A FNDC3B FNIP2 FOLR1 FOS FOSB FOXB1 FOXO4 FOXP1 FPGT FPR3 FRMD6 FRMD8 FSTL3 FTH1 FTL FUCA2 FXR2 FXYD5 FYCO1 FZD1 FZD10 FZD5 FZR1 GAB1 GAB2 GABARAP GABARAPL1 GABARAPL2 GABRE GADD45A GADD45B GAK GALK1 GALNT6 GAPDH GAS2L1 GATA3 GBA1 GBGT1 GBP1 GBP2 GCHFR GCN1 GCNT2 GCNT4 GDPD5 GEMIN6 GET1 GET3 GET4 GFER GFOD2 GGCX GGH GH2 GIT1 GLA GLCCI1 GLDN GLIS2 GLRX GLTP GLUD1 GLUL GLYCTK GM2A GMEB1 GMEB2 GNA11 GNAI1 GNAS GNB1 GNB2 GNG11 GNG12 GNL1 GNPDA1 GOLGA2 GOLGA3 GOLGA5 GORASP2 GOSR2 GOT2 GPI GPNMB GPR107 GPR146 GPR27 GPR87 GPS2 GPX1 GPX3 GPX8 GRAMD2B GRB2 GRB7 GREM2 GRINA GRSF1 GSDMD GSTA3 GTF2B GTF3C3 GTPBP1 GTPBP4 GUCA2A GYS1 H1-10 H1-2 H1-4 H1-5 H2AC11 H2AC12 H2AC13 H2AC14 H2AC16 H2AC17 H2AC20 H2AC21 H2AC25 H2AC4 H2AC6 H2AC7 H2AJ H2BC11 H2BC13 H2BC17 H2BC21 H2BC5 H2BC9 H3-3B H3C10 H3C2 H3C3 H3C4 H3C7 H3C8 H4C1 H4C16 H6PD HACD3 HAPSTR1 HAUS3 HAVCR2 HBA1 HBB HBG2 HBP1 HCST HDAC1 HDAC10 HDAC5 HDLBP HECA HEG1 HES1 HES4 HEXIM1 HEY1 HGH1 HGS HGSNAT HIGD1A HILPDA HINT2 HIP1R HK3 HLA-A HLA-DMA HLA-DMB HLA-DPA1 HLA-DQB1 HLA-DRA HLA-DRB1 HLA-DRB5 HLA-E HLA-G HMG20B HMGB3 HMGCR HMGCS1 HMOX1 HNRNPA0 HNRNPC HNRNPDL HNRNPU HOMER3 HPDL HPS1 HRH1 HS3ST3B1 HSBP1L1 HSD3B7 HSF1 HSP90B1 HSPA14 HSPA1A HSPA1B HSPA2 HSPB7 HSPB8 HSPBAP1 HSPH1 HTRA1 HTRA4 HYAL2 HYOU1 IARS2 IBA57 ICAM1 ICMT ID4 IDI1 IER2 IER5 IFFO2 IFI30 IFIT2 IFITM1 IFITM3 IFNGR1 IFRD1 IGF1R IGF2R IGFBP1 IGFBP3 IGFL1 IGSF3 IGSF5 IL13RA1 IL17RA IL1B IL1R1 IL2RB IL32 IL36RN IL4R IL6 ILF2 ILK IMPA2 INF2 ING3 INHA INHBB INPP5E INSIG1 INSL4 IP6K1 IPO13 IPO4 IQANK1 IQGAP2 IRAK1 IRF6 IRF7 IRF9 IRS2 ISCA2 ISG15 ISYNA1 ITCH ITGA2 ITGA3 ITGA6 ITGB2 ITGB6 ITIH5 ITPKC ITPRIP IWS1 JADE2 JMY JOSD1 JPT1 JPT2 JRK JUN JUNB JUP KAT2A KATNBL1 KCNE5 KCNJ2 KCNK1 KCTD11 KCTD12 KCTD5 KDELR1 KDELR2 KIAA0040 KIAA0513 KIAA1217 KIAA2013 KIFC2 KISS1 KLC2 KLF10 KLF3 KLF4 KLF6 KLHL21 KLHL36 KLHL42 KLHL9 KMO KMT2C KPNA6 KPNB1 KRT10 KRT14 KRT16 KRT17 KRT19 KRT23 KRT6A KRT80 KTN1 KXD1 LACC1 LAIR1 LAMA3 LAMB3 LAMC1 LAMC2 LAMTOR2 LAPTM4A LAPTM5 LARGE2 LASP1 LATS2 LCE2A LCE2B LDHA LDLR LDLRAP1 LEPROT LGALS14 LGALS16 LGR4 LIF LILRB4 LIMA1 LIMK2 LIPA LIPG LLPH LPIN2 LRG1 LRPAP1 LRRC32 LRRC45 LRRC58 LRRC59 LRRC8E LSP1 LTA4H LUM LYNX1 LYPD3 LYPLA1 LYZ LZTR1 LZTS3 MACIR MAD2L2 MAEA MAFB MAFF MAFG MAGED1 MAGT1 MAN1A2 MAN2A2 MAP1LC3A MAP1LC3B MAP2K7 MAP3K11 MAP3K13 MAP3K8 MAP4K2 MAP7D1 MAP7D3 MAPK13 MAPK1IP1L MAPK6 MAPK8IP2 MAPKAPK2 MAPKAPK3 MARCKS MARVELD1 MARVELD3 MAST4 MBD2 MBNL2 MCL1 MCM2 MCM5 MCRIP1 MCRIP2 MDH1 MDK MDM4 MED25 MED28 MED8 MEF2D MEPCE MEST MET METTL26 MEX3B MFAP2 MFSD12 MFSD2A MGAT3 MGAT4A MICAL1 MID1IP1 MIDN MIIP MINDY2 MISP3 MLF2 MLLT6 MMADHC MMP1 MMP11 MMP14 MMP15 MMP19 MMP7 MORC4 MORF4L2 MOSPD1 MPP1 MPST MPV17L2 MRFAP1 MRI1 MROH1 MRPL19 MRPL2 MRPL27 MRPL35 MRPL46 MRPL54 MRPL55 MRPS11 MRPS15 MRPS2 MRPS26 MRPS30 MSMO1 MSR1 MT1E MT1F MT1G MT1H MT1X MT2A MTA2 MTHFD1L MTSS2 MTX3 MVD MVK MX2 MXD1 MXRA8 MYCL MYCN MYL6 MYLIP MYO1C MYOF MYORG N4BP1 NAA40 NAB2 NABP1 NACA NACC1 NAGA NAIF1 NAMPT NAPA NAPRT NAT9 NATD1 NAXE NBR1 NCBP2AS2 NCF2 NCMAP NCOA3 NCOA7 NDEL1 NDRG1 NDRG2 NDUFAF4 NDUFB11 NDUFS8 NEDD4 NEDD4L NEDD9 NEMP1 NENF NFE2L1 NFE2L2 NFE2L3 NFKB2 NFKBIA NFKBIB NFKBIZ NHLRC3 NIBAN2 NICN1 NICOL1 NIPSNAP1 NLRP10 NLRP2 NME1 NME2 NME3 NME4 NOC4L NOG NOL6 NOLC1 NOP58 NOSIP NOTUM NPC1 NPEPPS NPLOC4 NR1H2 NR2F2 NRBF2 NRIP1 NRK NRN1L NSD3 NSFL1C NSG1 NT5C3B NUAK2 NUDT15 NUDT4 NUP58 NUP98 NUPR1 NUS1 NXF1 NXT2 OAT OAZ2 OLFML3 OLR1 OPN3 OR2W3 OS9 OSER1 OSGIN1 OSM OSMR OST4 OSTC OSTM1 OTUB1 OTUB2 OTUD1 OTUD5 OTUD7B OVCA2 OVOL1 OXGR1 OXSR1 P2RY2 P2RY6 P3H1 P4HB P4HTM PABPC1 PACSIN3 PAF1 PAFAH1B2 PAGE4 PAIP2 PAM PANK4 PAPPA PAQR7 PAQR9 PARS2 PBXIP1 PCBD1 PCF11 PCNX3 PCYOX1 PDGFA PDIA4 PDK4 PDRG1 PEBP1 PEG10 PELI3 PEX6 PFKP PFN1 PFN2 PGD PGM2 PGM3 PGPEP1 PGRMC2 PHETA1 PHF23 PHF5A PHGDH PHLDA1 PHLDA2 PHLDA3 PHOSPHO1 PHYHIPL PI3 PI4K2A PIGA PIK3C2A PIK3C2B PIM1 PIM3 PIN1 PIP4K2B PIP4P1 PISD PITPNA PJA1 PKP2 PKP3 PLAC1 PLCB3 PLCD3 PLD3 PLEC PLEKHA8 PLEKHB2 PLEKHF1 PLEKHG3 PLEKHM2 PLIN2 PLIN3 PLK2 PLK3 PLPP3 PLXNA1 PLXNA3 PMAIP1 PMM2 PNMA1 PNPLA6 PNPLA8 PNRC1 PNRC2 POFUT2 POLE3 POLR2A POLR2L POLRMT POMP POMT1 PORCN PPARD PPARG PPDPF PPFIA1 PPIC PPIF PPM1B PPM1D PPM1M PPME1 PPOX PPP1CB PPP1R12B PPP1R15A PPP1R26 PPP1R3B PPP1R9B PPP2CA PPP2R1B PPP2R5B PPP4R2 PPP4R3A PPRC1 PPT1 PRDX2 PRDX3 PRDX4 PRELID1 PRG2 PRKCZ PRMT1 PRMT2IP PROCR PRPF40B PRR15 PRR5 PRRC1 PRRC2C PRSS12 PRSS23 PSAT1 PSD4 PSG1 PSG11 PSG2 PSG3 PSG4 PSG5 PSG6 PSG8 PSG9 PSMA1 PSMA6 PSMA7 PSMB1 PSMB10 PSMB2 PSMB3 PSMB4 PSMC3 PSMC4 PSMD1 PSMD11 PSMD3 PSMD6 PSMD7 PSME2 PSME3 PSPC1 PSTPIP2 PTAR1 PTDSS1 PTEN PTGFRN PTGR3 PTGS2 PTP4A1 PTP4A2 PTPN1 PTPN21 PTPN6 PUF60 PUM3 PYCARD PYCR2 PYGL R3HCC1 RAB11A RAB11FIP1 RAB11FIP5 RAB13 RAB1A RAB21 RAB24 RAB25 RAB29 RAB2A RAB31 RAB35 RAB3B RAB42 RAB5B RAB5C RAB5IF RAB7A RAB8B RAB9A RABGAP1L RACK1 RAD50 RAD54L2 RALGDS RANBP2 RANGRF RAP2A RAP2B RASAL2 RASL11B RASSF3 RASSF4 RASSF6 RASSF7 RASSF8 RBBP6 RBM12B RBM3 RBM42 RBM47 RBMS1 RCAN1 RCAN3 RCE1 RCN2 RDH10 RELA RELB RELL2 RENBP RETREG1 RETSAT REX1BD RFNG RFX5 RGS19 RGS2 RGS4 RHEB RHOB RHOBTB1 RICTOR RILPL2 RIOK3 RIPOR2 RIT1 RMDN3 RNASE1 RNASE6 RNASEK RND3 RNF10 RNF103 RNF149 RNF166 RNF169 RNF181 RNF185 RNF20 RNF213 RNF215 RNF223 RNF44 RNF6 RNPEPL1 ROGDI RP2 RPL10 RPL10A RPL11 RPL12 RPL13 RPL13A RPL14 RPL18 RPL19 RPL23 RPL24 RPL26 RPL27 RPL27A RPL28 RPL29 RPL30 RPL32 RPL34 RPL35 RPL36 RPL36A-HNRNPH2 RPL37 RPL37A RPL38 RPL4 RPL7A RPL8 RPLP0 RPLP1 RPLP2 RPN1 RPP25L RPS11 RPS12 RPS13 RPS15 RPS17 RPS18 RPS19 RPS2 RPS21 RPS23 RPS24 RPS25 RPS28 RPS3 RPS4X RPS5 RPS6 RPS7 RPS8 RPS9 RRAD RRAGC RRAS RREB1 RRM2B RRP12 RRP36 RRS1 RTKN RUSC2 RUVBL1 RXYLT1 S100A11 S100A6 S100A7 S100A8 S100A9 SAA1 SAA2 SACK1B SAMD1 SAMD4B SAMD8 SAMD9L SAP30L SAR1A SARAF SARM1 SART3 SASH1 SAT1 SAV1 SBDS SBNO2 SC5D SCARB1 SCIN SCOC SCRIB SCRN2 SCYL1 SCYL2 SDHA SDS SEC13 SEC14L1 SEC16A SEC22B SEC23A SEC24A SEC24C SEC24D SEC31A SEC61A1 SEC61B SEC61G SEL1L3 SELENOI SELENON SELENOW SEM1 SEMA3B SEMA4B SEMA4C SEMA6A SERF2 SERINC5 SERP1 SERPINB2 SERPINE1 SERPINF1 SERTAD3 SERTAD4 SESN2 SETD1B SETD3 SF1 SF3B4 SF3B5 SFN SFXN1 SFXN3 SGK1 SGPL1 SGSH SGTA SH2D5 SH3BP4 SH3D19 SH3GLB1 SH3TC2 SHISA4 SIAH1 SIAH2 SIGIRR SIGLEC6 SIGMAR1 SIN3B SIPA1 SKP1 SLAIN2 SLC12A9 SLC13A4 SLC16A3 SLC16A4 SLC16A5 SLC19A2 SLC19A3 SLC20A2 SLC22A11 SLC25A1 SLC25A25 SLC25A28 SLC25A3 SLC25A35 SLC25A37 SLC25A4 SLC25A44 SLC25A6 SLC26A11 SLC26A2 SLC27A6 SLC29A2 SLC2A3 SLC2A4RG SLC30A1 SLC30A2 SLC33A2 SLC35A2 SLC35B2 SLC35B4 SLC35E1 SLC35F6 SLC35H1 SLC37A4 SLC38A7 SLC39A13 SLC39A7 SLC39A8 SLC40A1 SLC45A4 SLC46A1 SLC48A1 SLC49A4 SLC52A1 SLC52A3 SLC6A4 SLC71A1 SLC7A1 SLC7A11 SLC7A2 SLC7A4 SLC7A5 SLC7A6 SLC7A8 SLC9A1 SLC9D1 SLCO2B1 SLK SLPI SMAD3 SMAD7 SMARCC2 SMG9 SMIM1 SMIM13 SMIM43 SMURF1 SNAI1 SND1 SNU13 SNX10 SNX33 SNX8 SOCS1 SOCS2 SOCS3 SOD2 SOD3 SORBS3 SORT1 SOWAHB SOWAHD SPAG9 SPATA13 SPATA20 SPINDOC SPINT2 SPON2 SPP1 SPR SPRR2G SPRR3 SPRY4 SPRYD3 SPTBN1 SPTLC3 SPTSSA SPTY2D1 SQLE SQSTM1 SRA1 SREBF1 SREBF2 SRF SRPRA SRRM1 SRSF1 SRSF2 SRSF3 SRSF5 SRSF6 SRSF7 SRSF8 SRXN1 SSH3 SSR2 SSR3 SSU72 ST3GAL1 ST3GAL4 ST6GALNAC2 STAG2 STAT3 STBD1 STK24 STK40 STMP1 STN1 STOM STON2 STRA6 STRAP STX11 STX12 SUB1 SUCO SUMF2 SUPT5H SUPT6H SURF4 SWAP70 SYAP1 SYNE3 SYNGR3 SYPL1 TAB1 TAB3 TAC3 TACC1 TACC2 TACSTD2 TAF13 TAF6L TAF7 TAF9B TAGLN2 TALDO1 TAP2 TAPBP TAX1BP3 TBC1D17 TBC1D2 TBC1D23 TBC1D9 TBC1D9B TBCB TBK1 TBX3 TCEAL4 TCFL5 TCHH TCHHL1 TCIM TCIRG1 TCL1B TCTN3 TDP2 TESK1 TEX264 TFAM TFE3 TFG TFPI2 TFRC TGIF1 TGM1 TGM2 THBS1 THBS3 THEM6 THNSL2 THOP1 TIFA TIGD5 TIMCC TIMM10B TIMM17A TIMP2 TIPARP TJP2 TJP3 TKT TLK1 TLR3 TLR4 TMC6 TMED2 TMEM102 TMEM106C TMEM109 TMEM123 TMEM125 TMEM127 TMEM129 TMEM132A TMEM141 TMEM147 TMEM165 TMEM176B TMEM184B TMEM214 TMEM247 TMEM258 TMEM263 TMEM265 TMEM35B TMEM37 TMEM39A TMEM40 TMEM42 TMEM54 TMEM64 TMEM9 TMF1 TMSB4X TMT1A TMTC3 TNF TNFAIP2 TNFAIP3 TNFRSF14 TNFRSF1A TNFRSF1B TNFRSF21 TNFSF10 TNFSF13 TNIP1 TNK2 TNPO1 TNS4 TOM1 TOMM40L TOMM5 TOMM6 TOP1 TOR4A TOX4 TP53I13 TP53INP2 TPCN1 TPM1 TPM2 TPM4 TPRA1 TPT1 TRA2A TRABD TRAM2 TREM2 TREML2 TRIB1 TRIM11 TRIM25 TRIM27 TRIM29 TRIM58 TRIM65 TRIM68 TRIP10 TRIR TRMT44 TRMT61A TRPV6 TSC1 TSC22D1 TSEN34 TSEN54 TSFM TSG101 TSLIG3C TSPAN3 TSPAN9 TSPO TSPYL2 TST TSTD1 TTC9 TTPAL TUBA1A TUBB TUBB3 TUT7 TWF2 TXNDC15 TXNL1 TXNRD1 TYROBP TYSND1 U2AF2 UAP1 UBA52 UBA7 UBALD1 UBALD2 UBAP1 UBAP2L UBE2B UBE2D1 UBE2H UBE2I UBE2M UBE2Q2 UBL3 UBL4A UBQLN1 UBQLN2 UBQLN4 UBXN6 UCK2 UFM1 UHMK1 ULK1 ULK3 UNC119 UNC45A UNC5CL UPK1B UPP1 UQCC4 UQCC5 URGCP UROD USF2 USP36 USP38 UTP14C UXT VAMP3 VAMP8 VARS2 VAT1 VAV3 VCL VCP VDAC3 VEGFA VEGFB VGF VGLL1 VMP1 VNN2 VPS18 VPS25 VPS26B VPS36 VPS37B VPS37C VPS4B VSIR VWA1 WASL WBP11 WBP2 WDR1 WDR26 WDR43 WDR46 WDR5 WHAMM WNK1 WNT6 WRAP73 WTIP WWC1 WWC3 XAGE2 XAGE3 XBP1 XKR8 XPC XPO1 XYLT2 YAP1 YBX3 YIF1A YIPF2 YJU2 YPEL5 ZBED1 ZBTB2 ZBTB38 ZBTB39 ZBTB4 ZBTB42 ZBTB43 ZBTB5 ZC3H12A ZCCHC8 ZDBF2 ZDHHC24 ZDHHC5 ZDHHC8 ZFAND5 ZFAND6 ZFP36 ZFP62 ZFPL1 ZKSCAN8 ZMAT2 ZNF114 ZNF12 ZNF165 ZNF207 ZNF217 ZNF232 ZNF28 ZNF281 ZNF302 ZNF319 ZNF320 ZNF331 ZNF358 ZNF394 ZNF395 ZNF436 ZNF468 ZNF48 ZNF488 ZNF587 ZNF623 ZNF628 ZNF629 ZNF639 ZNF641 ZNF655 ZNF691 ZNF692 ZNF697 ZNF701 ZNF784 ZNRD2 ZP4 ZPR1 ZRANB1 ZSCAN29 ZSWIM4 ZSWIM8 ZYX
